Gene lists read by software from the paper's tables and supplementary files (Rummagene). Names were converted to human gene symbols, whatever the organism studied; row order is not kept.

Genes (184): NUMA1, CORO7, PPP4R2, C14orf93, DBR1, TRIP12, SLX4IP, ZNF518A, SCMH1, NOP53, C2orf69, JAZF1, KDM2A, KLHL24, TRIO, GTF2F2, TAX1BP1, CFDP1, RPA1, RTF1, MAP7, ADGRE5, WTAP, ORAI1, MOCOS, ARHGAP28, MFAP1, CARMIL1, RREB1, RAI1, PSMC6, CBX8, PRC1, RAD21, RBM3, SIK3, ZFHX3, NCOR2, ZNF212, MAP1S, ZFP62, SCAF11, PLEC, CENPV, RFWD3, ZNF768, ALS2, ATAD2, BDP1, TATDN2, SLBP, ARID1A, UBA2, PDE3A, SYNPO, VIM, MED19, SLC43A2, CAMSAP2, FHIP1B, ASPHD1, RIF1, UTP3, PPP1R18, CEP85, DMXL1, SCML2, LMF2, SHROOM3, CAPRIN1, ZFP91, ZBTB9, PPP1R13L, ATXN10, AURKA, SACK1H, SIK2, GLI2, JMY, FBXO30, KNL1, SP1, MTF2, CEP78, AHCTF1, DIDO1, PAWR, NELFE, TRMT1L, CIT, MAP4, ZFP36L2, SKI, NOLC1, CEP192, ATF7, LRRC41, ASH1L, MBIP, ECT2, DNAJB4, DUT, ADNP, HCFC1, IRF2BPL, ZNF318, MEPCE, CRYBG3, BAZ1B, NDE1, RNF169, MRTFA, SRCIN1, TP53BP1, KMT2A, SYMPK, ACTL8, MKI67, ASPM, FOXC1, MAP7D3, NSD3, YME1L1, PCNP, CHTF18, ZC3HAV1, DDX50, PLEKHG5, NCAPD2, IL17RA, SRRM2, OTUD4, DNMT1, BUB1, POLA1, NSD2, PDLIM7, CHERP, COBL, MAST3, SYT17, CKAP2, WASHC2A, FAF1, PDE3B, USP36, CENPC, ORC1, RSF1, SRBD1, SPIN1, RBM27, NUSAP1, AHNAK, CNOT12, RIOX2, SPEN, MAP3K21, KDM5B, INTS9, BRWD1, LUZP1, PEG10, RBM17, PRRC2A, TNK1, KIAA1671, EVL, PHC2, BUD13, CAST, ZNF800, LMNB1, MISP, NMD3, SPIN3, GAS2L1, ZSWIM1, MED17, ARHGAP21, ZHX2, PDZD8, ARHGEF5, DENND4C
Column: JCB_202303082_DataS3.xlsx-AURA-B-C-Unnamed_1
Caption: play a significant role in mitotic progression, with TBK1 activity being a key factor (**Data S3**)  is an Excel file containing the phosphorylation sites analyzed for kinase prediction  Click here for additional data file

Genes (165): LARP4, RPA1, NELFE, CRYBG3, NSD3, UTP3, SPIN1, MAP1S, SYNPO, MISP, DIDO1, CFDP1, SPAG9, MEPCE, MAP4, ZC3HAV1, SRGAP2, PASK, PPP1R8, JMY, LUZP1, MRPS28, PPP1R18, ASPHD1, PAWR, CBX8, SCAF11, IRF2BPL, AHCTF1, SKI, ATF7, GTF2F2, PHC2, ATXN2L, BUD13, SACK1H, RTF1, TRIP12, MTF2, SP1, FLYWCH1, OIP5, PHF3, PDZD8, TMF1, CENPE, CKAP2, MAP7, MBIP, WTAP, RNF169, TATDN2, MAST3, ADGRE5, KDM5B, ARHGAP11A, GPHN, KDM2B, SNX1, RIF1, VDAC1, PJA2, SHROOM3, ZFHX3, NOLC1, KDM2A, ZFP62, RAI1, TP53BP1, NMD3, SPTAN1, RREB1, MED17, RFWD3, RBM27, KNL1, YME1L1, PLEC, KLHL24, RPL27A, ATXN10, MKI67, CEP85, BUB1, ASPM, ORC1, SPAG5, PDE3B, RPP38, ALDOC, ACTL8, SQSTM1, MRTFA, SCML2, DNMT1, RAB11FIP1, PDE3A, RIOX2, CUL4A, FOXC1, EXOSC10, CENPV, ARHGEF5, RING1, TMEM209, NUSAP1, SRBD1, ZNF212, VIM, SZRD1, PCNT, CORO7, ZFP91, ZBTB9, SLC43A2, SLBP, PPP1R13L, EVL, RIC1, PDS5A, PRC1, KIAA1671, TRIO, CIT, PPP4R2, IPMK, COBL, TNK1, ECT2, MAP3K21, BRWD1, ADNP, ARHGAP28, MYCBP2, HCFC1, GLI2, SYMPK, MECOM, NSD2, ZNF518A, ARID1A, ALS2, EPPK1, C14orf93, PEG10, POM121, UBAP2L, GAS2L1, FXR2, LMNB1, SAXO6, ARAP1, HP1BP3, NCOR2, PDLIM7, NCAPD2, NUMA1, ATAD2, ARHGAP21, PAXIP1, HMGN5, ZNF449, WASHC2A, MOCOS, C2orf69
Column: JCB_202303082_DataS3.xlsx-PAK1-6-Unnamed_2

Genes (150): MASTL, TLN1, DMXL1, DENND4C, PARD6A, DICER1, FRS2, RAB6A, NBR1, CFDP1, CBX8, MCMBP, RIF1, ARHGEF5, MISP, TJAP1, SYNE2, TAX1BP1, C2orf69, CSTF2T, ZFP36L2, POP1, SLC30A1, ANKRD11, GOLGB1, HECTD1, PLEC, MAP7D3, CLASRP, ASXL2, CD2AP, NELFE, CAST, TPX2, HDAC4, MIA2, CAMSAP2, MAP1S, SNX1, PRRC2C, SLC4A2, PPP1R15B, SUPT20H, E2F7, KIF20A, RNF168, FAF1, FLYWCH1, CALCOCO2, STXBP4, CEP97, HAUS8, SDC1, RBM27, SLF2, PDLIM7, MCM3AP, RREB1, BCL9L, EXOSC10, SPAG9, KIF24, PPP4R2, KDM1A, CHD1, SMCR8, CCDC59, CREBBP, TRIO, SQSTM1, RIPK1, FKBP15, NFATC3, ADNP, SMARCC2, TRRAP, ZC3H13, TP53BP1, PHF14, UBAP2L, OSBP, SRRM2, CENPB, INF2, COBLL1, UIMC1, RNF214, MTMR6, ERCC6L, BLM, SNU13, CCNT1, CENPF, LIMCH1, EHBP1, PCNT, TNS3, PNISR, PSEN1, PHC2, EDC4, ZC3HAV1, MCL1, TMF1, RAI1, PXN, PRKD2, CDCA7, FBXO30, EIF2A, RBM10, WDCP, NAT10, ARHGEF10, CNOT12, JAZF1, JUND, LRRC41, AHNAK2, ZFYVE16, NSD2, TMEM51, CAMKK2, ANKHD1, SEC23IP, ZFP91, ABCB6, ZNF318, CDC42EP4, AHNAK, NUMA1, MBD4, AHCTF1, PDAP1, ZC3HC1, ASPM, MTFR2, MAP4, TARBP2, ECT2, YY1AP1, TANK, ARHGEF11, POLR2A, GSE1, TPR, RBM14, LUZP1, POM121, VIM
Column: JCB_202303082_DataS3.xlsx-TBK1-IKKe-Unnamed_2

Paper: PMC10702366
